Paper: PMC8807503
Source: Rummagene, which extracts columns of genes from supplementary tables. Genes are given as human symbols even where the study used another organism, and not in the table's order.

Column: Table_1.docx-0-Gene
Caption: and IFNB1 and CXCL10 to those of GAPDH. The primers used are shown in **Supplementary Table 1**  List of primers used for real-time PCR analysis  Click here for additional data file
Genes (5): GAPDH, IFNG, CD3E, CXCL10, IFNB1
